Paper: PMC12847759
Source: Rummagene, which extracts columns of genes from supplementary tables. Genes are given as human symbols even where the study used another organism, and not in the table's order.

Column: 41598_2025_Article_33585.nxml-Table_4-Item_code
Genes (7): KRT1, KRT9, KRT3, KRT5, KRT7, KRT4, KRT10
